Paper: PMC3319771
Gene lists read by software from the paper's tables and supplementary files (Rummagene). Names were converted to human gene symbols, whatever the organism studied; row order is not kept.

Column: cjc-30-06-371.nxml--Gene
Caption: targets of miR-21, placing specific emphasis on their effects on apoptosis (Figure 2 and **Table 1**)  Published microRNA-21 targets validated with experimental dataPTENPDCD4TPM1SPRY1SPRY2RECKBCL2MARCKSHNRPKTP63IL12AJAG1BTG2LRRFIP1BMPR2TGFBR2CDC25APELI1ANKRD46CDK2AP1MEF2CMSH2MSH6PPARARASGRP1FASLGTIMP3ANP32ASMARCA4THRB
Genes (30): THRB, SPRY1, FASLG, HNRNPK, MEF2C, BCL2, IL12A, SMARCA4, MSH2, SPRY2, TP63, RECK, MARCKS, LRRFIP1, MSH6, ANKRD46, RASGRP1, BTG2, TPM1, PPARA, TGFBR2, JAG1, PTEN, CDC25A, CDK2AP1, BMPR2, PELI1, PDCD4, ANP32A, TIMP3
